Source: Rummagene, which extracts columns of genes from supplementary tables. Genes are given as human symbols even where the study used another organism, and not in the table's order.

Genes (674): ABCA3, ABCA4, ABCA8, ABCA9, ABCB1, ABCB6, ABCG2, ABI3BP, ACADL, ACP5, ACVRL1, ADAM8, ADAMTS1, ADAMTS8, ADAMTSL3, ADARB1, ADCY4, ADH1A, ADH1B, ADRB2, AGER, AGMAT, AGR2, AGRP, AGTR1, AHNAK, AKR1B10, ALOX5AP, ANGPT1, ANGPTL7, ANKRD1, ANKRD22, ANKRD29, ANLN, ANXA3, ANXA8L1, AOC3, APLN, APOLD1, AQP4, AQP9, ARHGEF16, ARSL, ASF1B, ASPA, ASPM, ATAD2, ATOH8, ATP10B, ATP1A2, AURKA, AURKB, B4GALNT4, BAIAP2L2, BCHE, BIK, BIRC5, BTNL9, BUB1, C10orf67, C14orf132, C1QA, C1QB, C1QTNF7, C1orf115, C1orf162, C1orf87, C22orf15, C5AR1, C6, C7, C8B, CA4, CA9, CACNA2D2, CALCRL, CAMP, CAPN12, CASQ2, CAT, CAV1, CAV2, CBLC, CBX7, CCL14, CCL23, CCNA2, CCNB1, CCNB2, CCNE1, CCNF, CD300C, CD300LF, CD300LG, CD36, CD52, CD83, CDC20, CDCA3, CDCA5, CDCA8, CDH13, CDH3, CDH5, CDKN3, CDO1, CDT1, CEACAM5, CELSR3, CENPF, CEP55, CFAP107, CFD, CGNL1, CHAF1B, CHEK1, CHRDL1, CHRNA5, CHST9, CHTF18, CIMIP1, CKMT1A, CKMT1B, CLDN18, CLDN2, CLDN3, CLDN5, CLDN9, CLEC12A, CLEC14A, CLEC1A, CLEC3B, CLIC3, CLIC5, CLXN, CMTM2, CNFN, CNGB1, COL10A1, COL17A1, COL1A1, COL3A1, COL5A2, COL7A1, COL9A2, COMP, COX4I2, COX7A1, CP, CPA3, CPB2, CPNE4, CRABP2, CRLF1, CRTAC1, CRYAB, CST1, CST5, CTHRC1, CTSG, CX3CR1, CXCL13, CXCL14, CXCL2, CYBRD1, CYP1A2, CYP24A1, CYP27A1, CYP27B1, CYP3A7, CYP4B1, CYYR1, DAPK2, DBNDD1, DDIT4L, DEFA3, DENND2A, DES, DKK2, DNAJC12, DNASE1L3, DPEP2, DSP, DUOX1, DUSP1, DYNLRB2, E2F2, ECT2, EDNRB, EEF1A2, EFEMP1, EGLN3, EGR2, ELAPOR2, EMCN, EML1, EPAS1, EPHB2, EPN3, ESAM, ESPN, ETV4, EZH2, F12, FA2H, FABP4, FABP5, FAM107A, FAT3, FBLN5, FCGR3B, FCN1, FCN3, FGD5, FGF11, FGFR4, FHL1, FHL5, FLI1, FMO2, FOLR3, FOS, FOSB, FOXA3, FOXF1, FOXM1, FPR1, FRMD3, FUT2, FUT3, FUT6, FXYD1, FXYD6, FZD4, GADD45B, GALNT6, GATA2, GCNT3, GDF10, GFOD1, GFRA3, GHR, GIMAP1, GIMAP5, GIMAP6, GIMAP8, GJB2, GLDN, GNG11, GNG4, GP9, GPA33, GPBAR1, GPC3, GPD1, GPM6A, GPM6B, GPR146, GPR37, GPT2, GPX2, GPX3, GREM1, GRK5, GRTP1, GSTM5, GYPC, GYPE, HABP2, HAS1, HBA1, HBA2, HBB, HBEGF, HBG2, HCN3, HEG1, HES6, HHIP, HIGD1B, HK3, HKDC1, HMGB3, HMMR, HOXA5, HOXC9, HROB, HS6ST2, HSD17B6, HSPA12B, HSPB2, HSPB3, HSPB6, HSPB8, HYAL1, IER5L, IGF2BP3, IGSF10, IGSF9, IGSF9B, IL17D, IL33, IL3RA, IL6, IL7R, INMT, ITGA11, ITLN1, ITLN2, ITM2A, ITPKA, JAM2, JSRP1, KCNA5, KCNK12, KCNK3, KCNK5, KCNN4, KIF11, KIF12, KIF14, KIF15, KIF17, KIF1A, KIF20A, KIF26B, KIF2C, KIF4A, KIFC1, KIFC2, KISS1R, KL, KLF2, KLF4, KLF9, KNTC1, KPNA2, KRT15, KRT4, LAMC3, LAMP3, LCN2, LCN6, LDB2, LEFTY2, LEMD1, LEPR, LGI3, LIFR, LILRA5, LIMS2, LMCD1, LMO2, LMOD1, LPL, LRRC32, LRRC36, LRRK2, LRRN3, LTBP4, LTC4S, MAMDC2, MAP7D2, MARCKSL1, MARCO, MCEMP1, MCM10, MCM2, MCM4, MELK, MESP1, MFAP4, MFNG, MMP1, MMP11, MMP12, MMP9, MMRN1, MMRN2, MND1, MS4A2, MS4A7, MSR1, MSRB3, MT1M, MUC13, MUC16, MUC20, MUC5AC, MYBPH, MYCT1, MYEOV, MYH11, MYH4, MYL9, MYO7A, MYOC, MYOM2, NCF2, NDST1, NEK2, NGEF, NLRP8, NMU, NOTCH4, NPNT, NRIP3, NTNG1, NUSAP1, OCIAD2, OGN, OLFML1, OLR1, OSCAR, OTC, OTUD1, OTX1, PADI4, PAEP, PAFAH1B3, PANX2, PBK, PCOLCE2, PCP4, PCSK1N, PDE2A, PDIA4, PDK4, PEAR1, PEBP4, PECAM1, PFKP, PGC, PGM2L1, PGM5, PHACTR1, PHKA1, PHLDA2, PI16, PITX1, PKMYT1, PKNOX2, PLA2G1B, PLA2G4F, PLAC9, PLEK2, PLEKHG6, PLXNB3, PODXL2, POLQ, PPARG, PPAT, PPBP, PPFIA4, PPP1R14A, PPP1R14B, PPP1R14D, PPP1R15A, PRAM1, PRC1, PRELP, PRG4, PRKCE, PROK2, PROM2, PRR11, PRSS22, PRSS3, PSG1, PTGDS, PTGER4, PTGES, PTK6, PTPRB, PYCR1, RAB26, RAC3, RAD54L, RAI2, RAMP2, RAMP3, RASAL1, RASIP1, RASL12, RBP2, RBP4, RECK, RECQL4, REEP1, REEP6, REM1, RETN, RGS17, RGS22, RHBDL1, RHOJ, ROBO4, ROPN1L, ROR1, RSPO1, S100A12, S100A3, S100P, SACK1A, SALL4, SAMD10, SASH1, SCARA5, SCG5, SCGB1A1, SCN2B, SCN4B, SELP, SEMA5A, SEMA6A, SERINC2, SESN1, SFTPA1, SFTPA2, SFTPC, SFTPD, SFXN1, SGCA, SGCG, SH2D3C, SH3GL2, SH3GL3, SIX1, SIX4, SLC16A9, SLC19A3, SLC1A1, SLC25A10, SLC29A4, SLC2A1, SLC2A5, SLC35F2, SLC39A8, SLC4A11, SLC5A3, SLC6A3, SLC6A4, SLC7A10, SLC7A5, SLCO2A1, SLFN13, SLIT2, SLIT3, SMAD6, SMPDL3B, SOCS2, SOSTDC1, SOX17, SOX18, SOX4, SOX7, SPAG4, SPAG6, SPARCL1, SPC24, SPDEF, SPINK1, SPMIP6, SPOCK2, SPP1, SPTBN1, SPTBN2, SRD5A1, SRL, SRPK1, SRPX, SRPX2, SSTR1, ST14, ST6GALNAC1, ST6GALNAC3, ST6GALNAC5, STAC, STARD8, STIL, STK32A, STRA6, STX11, STX1A, STXBP6, SULF1, SUSD2, SVEP1, SYT12, SYT13, SYT15, TACC1, TACC3, TAMALIN, TBX15, TBX4, TCEAL2, TCF21, TCN1, TDRD1, TEK, TEKT1, TESC, TFAP2D, TFF1, TGFBR3, TGM1, THBD, THBS2, TIE1, TIMP1, TIMP3, TK1, TLCD1, TLR4, TLR8, TM4SF4, TMEM100, TMEM132A, TMEM45B, TMEM47, TMEM88, TMOD1, TMPRSS4, TMPRSS6, TMT1A, TMT1B, TNFRSF21, TNNC1, TNNI3, TOP2A, TPPP, TPSAB1, TPX2, TRIM46, TRIP13, TROAP, TRPV2, TSPAN7, TTK, TUBB1, TUBB2B, TUBB3, UBE2C, UBE2T, UHRF1, UNC5CL, UPK3B, VEPH1, VGF, VIPR1, VSIG4, VTCN1, VWF, WASF3, WDR62, WDR72, WFDC1, WFDC2, WFDC3, WIF1, WNT3, WNT3A, WNT7A, WWC2, XDH, XKRX, XPR1, YBX2, ZBED2, ZBTB16, ZFP36, ZIC2, ZMYND10
Column: 12885_2020_7235_MOESM1_ESM.xlsx-Supplementary_Table_1-gene
Caption: DEGs. One hundred forty-four genes were screened by univariate Cox analysis and P < 0.0**1**  Additional file 1

Paper: PMC7439715
